Paper: PMC4149353 (part 2 of 7)
Gene lists read by software from the paper's tables and supplementary files (Rummagene). Names were converted to human gene symbols, whatever the organism studied; row order is not kept.

Column: pone.0102909.s002.xlsx-Cortex_PD_DOWN-Symbol
Caption: **Table S2**  DEG lists for microarray. (XLSX)  Click here for additional data file
Genes (1652): A2M AASDH AASS ABCA1 ABCA2 ABCA6 ABCA8 ABCA9 ABCG1 ABCG2 ABHD12 ABHD17B ABI3BP ABRAXAS1 ACAA2 ACAD11 ACAD8 ACCS ACKR1 ACKR3 ACOXL ACP5 ACP6 ACSBG1 ACSL1 ACTA2 ACTC1 ACTG1 ACTG2 ACY1 ADA ADAD2 ADAMTS1 ADAMTS18 ADAMTS4 ADAMTSL3 ADARB2 ADGRG5 ADGRG7 ADGRL4 ADHFE1 ADM ADPGK ADSS2 AFF4 AGA AGT AHR AHSP AIF1L AK1 AKR1C3 AKR1E2 ALCAM ALDH1A1 ALDH1A3 ALDH1B1 ALDH3A1 ALKBH7 ALYREF AMBP AMER2 AMFR AMY1C AMY2B ANG ANGPT1 ANGPT2 ANGPTL2 ANGPTL4 ANK3 ANKMY1 ANKRD28 ANKRD37 ANLN ANO4 ANTXR1 ANXA1 ANXA2 ANXA4 ANXA5 APCDD1L APLNR APLP1 APOLD1 AQP1 ARFGEF3 ARHGAP1 ARHGAP11A ARHGAP18 ARHGAP42 ARHGEF16 ARHGEF26 ARLN ARMC10 ARPC3 ARRDC3 ARRDC4 ARSI ASAH2 ASCL1 ASMTL ASPA ATF3 ATG14 ATG2B ATG4C ATM ATP2A3 ATP4B ATP5MK ATP6V1B1 ATP8B1 B3GNT5 B4GALT1 B4GALT4 BACE1 BAMBI BBOF1 BCAS1 BCHE BCKDHA BEST1 BGN BHMT2 BMP5 BNC2 BOK BORCS8 BST2 BTAF1 BTBD16 BTF3 BTG2 BTK C10orf67 C12orf60 C16orf89 C19orf18 C1D C1QA C1orf122 C1orf141 C1orf162 C1orf198 C1orf87 C20orf144 C21orf91 C3orf70 C4orf33 C4orf46 C6orf120 C7 C8A C8orf34 C9orf50 C9orf72 C9orf85 CA1 CA14 CA5B CABCOCO1 CALCB CAMK1G CAPN1 CAPN13 CAPN3 CAPN9 CAPS CAPS2 CAPSL CAPZA1 CARNS1 CASK CAST CAT CATIP CATSPERD CATSPERT CAV1 CAV2 CAVIN1 CBR1 CCDC102B CCDC146 CCDC148 CCDC170 CCDC190 CCDC33 CCDC60 CCDC71 CCDC8 CCDC80 CCDC81 CCDC89 CCL17 CCL3 CCL4 CCL8 CCN1 CCN2 CCND1 CCNE2 CCNJ CCR2 CCT6B CD163 CD164 CD177 CD22 CD24 CD248 CD36 CD37 CD38 CD44 CD55 CD9 CD93 CD99 CDC14B CDC42 CDC42EP1 CDCA7 CDCA7L CDH1 CDH19 CDH5 CDK18 CDK19 CDK5RAP2 CDKN1A CDKN1C CDV3 CEBPD CENPN CENPQ CEP126 CEP192 CEP290 CEP41 CEP57L1 CEP85 CERCAM CERS2 CFAP100 CFAP107 CFAP126 CFAP157 CFAP161 CFAP184 CFAP299 CFAP300 CFAP418 CFAP43 CFAP45 CFAP46 CFAP52 CFAP53 CFAP69 CFAP70 CFAP77 CFAP91 CFAP95 CFB CH25H CHD1 CHD1L CHMP2B CHORDC1 CHRNB3 CHST9 CIBAR2 CIMAP3 CIRBP CLASP2 CLCA4 CLCC1 CLDN11 CLDN15 CLDND1 CLDND2 CLEC2D CLEC3B CLIC1 CLIC3 CLIC4 CLIC6 CLK1 CLMB CLMN CLN5 CLOCK CLTC CLXN CMPK1 CMTM5 CNDP1 CNGA1 CNKSR3 CNN1 CNN2 CNNM4 CNOT8 CNP CNTN2 CNTNAP4 COL14A1 COL16A1 COL1A2 COL4A5 COL6A5 COL9A1 COL9A2 COL9A3 COLEC11 COMMD2 COMMD6 COPG1 COPS2 COPZ2 CORT COXFA4L2 CP CPB1 CPS1 CPSF2 CPT2 CPVL CPXM2 CRABP1 CREB3L2 CREB5 CRIP1 CRISPLD2 CRTAC1 CRTC3 CRYBA4 CRYBB2 CRYBG3 CRYM CSF1R CSF2RA CSN1S1 CSPG4 CSRP2 CT45A3 CT45A5 CTCFL CTH CTNNA3 CTPS2 CTSH CTSL CTSO CTSV CXCL12 CXCL2 CXCL8 CYB5R2 CYBRD1 CYP1B1 CYP20A1 CYP27A1 CYP2C8 CYP4F11 CYP4F12 CYP4F3 CYP4X1 CYP51A1 CYRIB CYSLTR1 CYTH1 DAAM2 DAB2 DACT2 DAPK2 DAW1 DAZAP2 DCAF13 DCLK1 DCUN1D4 DDAH2 DDIT3 DDIT4 DDOST DDR1 DDX60 DEFA6 DEFB4B DEK DEPP1 DHRS4 DHRS4L2 DICER1 DIP2B DIPK1C DKK2 DLD DLG1 DMAC2L DMRT2 DMXL1 DNAAF1 DNAAF6 DNAH12 DNAH17 DNAH2 DNAH9 DNAI1 DNAI3 DNAJA4 DNAJB1 DNAJB4 DNAJC10 DNAJC5G DNASE1L3 DNER DNMBP DOCK10 DOCK2 DOCK5 DONSON DPH6 DPRX DRC1 DRC8 DRC9 DRD1 DRD4 DSC3 DSP DTD1 DTD2 DUOX1 DUSP1 DUSP10 DUSP4 DYNLRB2 DYNLT5 DYSF E2F7 EAF1 ECHDC2 ECI2 ECM2 ECRG4 EDIL3 EDN1 EDN3 EEIG1 EFCAB12 EFCAB14 EFEMP1 EFEMP2 EFHB EFHC1 EFHC2 EFHD1 EFNA1 EFS EGFLAM EGR1 EGR2 EIF1AX EIF2AK3 EIF2S3 EIF4EBP3 ELAPOR2 ELF1 ELOVL1 ELOVL5 ELOVL7 EMC2 EMD EMILIN3 EML1 EML2 EML3 EMP1 ENDOD1 ENKUR ENOSF1 ENPP2 ENPP6 ENSA ENTPD5 EOGT EPHX2 EPM2A ERBB3 ERMN ETFA ETFB EVA1A EVI2A EVI2B F13A1 F2RL1 FA2H FADS1 FAIM FAM107B FAM114A1 FAM124A FAM162A FAM171B FAM174A FAM177A1 FAM20A FAM216B FAM234B FAM50A FAM81B FANK1 FAT3 FAT4 FAXDC2 FBN1 FBXO15 FBXO32 FBXO7 FCGBP FCGR2A FCGR2B FCGR3B FCGRT FCRLA FERMT1 FGB FGF1 FGFR2 FGGY FGL2 FHL5 FIS1 FKBP10 FKBP2 FKBP5 FLNA FLNB FLNC FLVCR2 FMO4 FN1 FNBP1 FNDC1 FOLH1 FOLR2 FOS FOSB FOXG1 FOXJ1 FOXJ3 FOXN2 FPGT FRK FRMD4B FRMD8 FRZB FTH1 FUT8 FXYD4 FYB2 FYRD1 FZD10 FZD6 GAB1 GABRA3 GABRG1 GADD45B GADD45G GAGE6 GAL3ST1 GALC GALNT15 GAS1 GAS2 GASK1B GATA3 GATM GBP1 GBP2 GBP3 GCLC GDF15 GDF6 GIMAP1 GIN1 GJB1 GJB2 GJB6 GJC2 GLCE GLDN GLIPR2 GLP2R GLTP GM2A GMNN GNA13 GNAI1 GNAI2 GNAL GNG8 GOLGA7 GOLGA8A GPAA1 GPC2 GPC6 GPIHBP1 GPKOW GPR15 GPR17 GPR183 GPR34 GPR37 GPR62 GPRC5A GPRC5B GPT GREM1 GRIN3B GRM3 GSN GSTP1 GSTT1 GTF2H1 GUCA1B GYG2 GYPC H1-4 H2AC18 H2AC20 H2AC8 H2AJ H2BC18 H2BC21 H3-3B H4C5 HACD1 HACD4 HACL1 HAPLN2 HAUS6 HBB HBD HBEGF HDAC1 HDAC11 HEPACAM HEPH HEPN1 HERC5 HERPUD1 HES4 HES6 HEXD HEY1 HEY2 HHATL HHIP HIKESHI HIP1R HIPK2 HIVEP2 HK2 HKDC1 HLA-A HLA-DMA HLA-DRB1 HLA-DRB5 HMGB2 HMGB3 HMGN2 HMGN5 HMOX1 HMX1 HNRNPH1 HNRNPH2 HNRNPL HOATZ HOGA1 HOXD1 HPN HPS3 HPS5 HPSE HS3ST5 HS6ST2 HSD17B3 HSD17B8 HSDL2 HSPA1A HSPA1B HSPA2 HSPA5 HSPA6 HSPB8 HTATIP2 ICA1L ICAM2 ID3 IDI1 IER3 IFI27L2 IFI30 IFI44 IFI44L IFNB1 IFT56 IGFBP2 IGFBP5 IGFBP7 IGFL2 IGSF10 IGSF11 IL13RA1 IL1A IL1B IL27 IL6 IMMP1L INF2 INPP1 INPP5A INSIG1 INSR INTU IP6K3 IPO13 IQGAP1 IQGAP2 IRAK4 IRX4 ISLR ITGA2 ITGA5 ITGB4 ITGB7 ITK ITM2A ITPRID2 ITPRIP JAG1 JAM3 JKAMP JUN JUNB KANK4 KATNA1 KATNBL1 KCNE4 KCNG2 KCNH8 KCNJ16 KCNJ2 KDM3A KDM6A KEL KHDRBS1 KIAA0040 KIAA0930 KIAA1755 KIF19 KIF25 KIF6 KIZ KLF6 KLHL24 KLHL32 KLHL4 KLHL41 KLK6 KLRC3 KMT5B KMT5C KRT13 KRT6C KRTAP10-7 KRTAP10-9 KRTAP21-2 KRTAP3-1 KY LACC1 LACTB2 LAMP2 LAMP5 LANCL1 LAP3 LAPTM4B LBR LCE3D LCNL1 LDB3 LDHB LDLRAP1 LEPR LEPROT LGALS3BP LGR5 LHFPL6 LHPP LIFR LIG1 LILRA2 LIMA1 LIPA LIPE LIPJ LIPT1 LITAF LIX1 LLGL1 LLPH LMCD1 LMO2 LOXL3 LPAR1 LPCAT3 LPGAT1 LPXN LRCH4 LRIG3 LRMDA LRP11 LRP2 LRP2BP LRP6 LRRC1 LRRC23 LRRC34 LRRC43 LRRC46 LRRC63 LRRC9 LRRFIP2 LRRN4CL LRRTM1 LSM8 LSMEM2 LTC4S LTF LUC7L3 LUZP2 LY6G5B LYPD1 LYPLAL1 LYRM7 LYRM9 M6PR MAFF MAG MAGEC2 MAGEC3 MAGEF1 MAGEH1 MAGI2 MAGOH MAGT1 MAK MAL MAL2 MAN2A1 MANBA MAOB MAP3K19 MAP4K5 MARCKSL1 MAS1 MAT2A MATN2 MATN3 MAU2 MBNL2 MBNL3 MBOAT1 MBP MBTD1 MCAM MCEE MCL1 MCM9 MCTS1 MDFIC MDK MED14 MEDAG MEIS1 MET METRN MFAP4 MFSD6 MGMT MGP MGST1 MIGA1 MIS12 MKRN3 MLF1 MLPH MMP10 MMP14 MMRN1 MNS1 MOB1B MOB3B MOBP MOG MORC4 MORF4L1 MORN1 MORN2 MORN5 MOSPD2 MOXD1 MPC1 MPL MPO MPZL2 MR1 MRAP MRO MROH7 MRPL30 MRPS25 MRPS28 MS4A7 MST1 MSTO1 MTNR1B MTRES1 MTUS1 MUC20 MUTYH MXRA5 MYB MYDGF MYH11 MYH3 MYL12A MYL3 MYLIP MYLK MYLK3 MYO1D MYO1E MYO6 MYO9B MYOM2 MYRF NADK2 NASP NBPF14 NCAM2 NCBP2 NDE1 NDRG1 NDUFA5 NEFM NEK3 NEK7 NET1 NEU3 NEUROG2 NEXN NFKBIA NFKBIZ NIBAN1 NID2 NINJ2 NIPSNAP3A NKAIN4 NKAP NKX2-2 NKX6-2 NMB NMD3 NMRK1 NNAT NNMT NOL3 NOTCH1 NOVA1 NOX4 NPAS4 NPC1 NPEPL1 NPHP3 NPL NPNT NPTX2 NQO1 NR4A1 NR4A2 NR4A3 NRBP2 NSMCE4A NSUN7 NT5C NT5DC1 NT5E NTAQ1 NTN5 NTS NTSR2 NUCB1 NUDCD2 NUDT1 NUDT7 NUP210L NUP54 NUP62CL NXT2 OAZ2 ODAD2 ODAD4 ODC1 OFD1 OGN OLFML3 OLIG2 OMA1 OMD ONECUT2 OPALIN OPLAH OR10H5 OR10W1 OR13C3 OR1K1 OR3A2 OR3A3 OR4S2 OR52B4 OR52I2 OR5D14 OR7D2 ORM2 OSBPL11 OSBPL9 OSGIN1 OSMR OTUD1 P2RX6 P2RY12 P2RY13 P4HA1 PAAF1 PABIR2 PACC1 PADI4 PAGE1 PAGE3 PAH PAK2 PAMR1 PAPLN PAPSS2 PAQR3 PAQR4 PARP4 PAWR PCCB PCDHA10 PCDHB15 PCDHB3 PCDHB4 PCK1 PCOLCE PCSK1 PCSK6 PDCD4 PDE1A PDE1C PDE6B PDE6H PDE8A PDGFD PDGFRA PDK4 PDLIM1 PECAM1 PEG3 PELI1 PER2 PEX11G PEX7 PFKFB2 PHACTR1 PHACTR4 PHC3 PHF3 PHLDB1 PHLDB2 PHYH PI16 PI4K2B PICALM PIDD1 PIERCE1 PIEZO2 PIGT PIK3C2B PIK3C3 PILRB PIP4K2A PIR PKD1L2 PKP2 PLA1A PLA2G4C PLAAT3 PLAC9 PLAG1 PLAT PLCL1 PLD1 PLEKHA7 PLEKHG3 PLEKHG4 PLEKHH1 PLIN1 PLIN2 PLIN3 PLLP PLN PLP1 PLPP2 PLPPR4 PLS3 PLXNB3 PMP22 PMS1 PNISR PNN PNP POC1B POLI POLR2G POLR2J3 POPDC1 POU3F2 PPFIBP2 PPIB PPIE PPP1R14A PPP1R15A PPP2R3A PPP2R3B PPWD1 PRG4 PRKACB PRKCQ PRKCSH PRKRA PROM1 PROS1 PROX1 PRPH PRR18 PRRG1 PRRX2 PRSS33 PRSS35 PRTFDC1 PRUNE2 PSD3 PSEN1 PSG5 PSIP1 PSME4 PTGDS PTGER4 PTGES3 PTGS2 PTH2R PTMA PTP4A1 PTPN1 PTPN13 PTPRD PTPRF PTPRZ1 PVALB PXK PYCR2 PYROXD2 PZP R3HCC1L RAB13 RAB20 RAB33A RADX RAI14 RASGRP3 RASL12 RASSF1 RAX2 RBBP9 RBM24 RBM3 RBM5 RBM7 RBMS2 RBP7 RCAN2 RCBTB1 RDH10 RDH16 RDH5 RDX REEP3 REEP4 RETREG3 RETSAT RFTN2 RGN RGS1 RGS10 RGS2 RGS22 RGS7BP RHBDD1 RHBDD2 RHBDL2 RHOB RHOU RNASE1 RNASE4 RNASE6 RNF122 RNF125 RNF130 RNF213 ROPN1L RPL13A RPL14 RPL23 RPL27A RPL7 RPS3 RPSA RRBP1 RSPH1 RSPH14 RSPH4A RSPH9 RTKN S100A10 S100B S1PR3 S1PR5 SALL4 SAP30L SAR1A SAXO1 SAXO4 SBDS SCARB2 SCD SCG3 SCGB1D2 SCGB3A1 SCN11A SCN1B SCNN1D SCRG1 SCTR SDHAF3 SDHC SDR16C5 SDR39U1 SDS SEC11A SEC11C SELENBP1 SELENOP SELENOS SEMA3B SEMA3C SEMA4D SEMA5A SEMA6A SERINC5 SERPINA3 SERPINE1 SERPINH1 SERTAD2 SFR1 SFRP1 SFRP2 SFTPD SFXN4 SGK1 SGK2 SGK3 SGMS2 SGO1 SH3BP4 SH3D19 SH3TC2 SHC4 SHROOM4 SIRT2 SKIC8 SLAIN1 SLC11A1 SLC12A2 SLC13A4 SLC14A1 SLC16A11 SLC16A5 SLC16A6 SLC16A9 SLC19A2 SLC22A15 SLC24A1 SLC25A10 SLC25A13 SLC25A32 SLC25A35 SLC25A5 SLC26A2 SLC26A3 SLC31A2 SLC35B2 SLC35B3 SLC35D2 SLC39A7 SLC39A8 SLC40A1 SLC44A1 SLC44A2 SLC45A3 SLC47A1 SLC47A2 SLC48A1 SLC49A4 SLC4A4 SLC4A5 SLC4A7 SLC5A11 SLC5A4 SLC5A9 SLC66A3 SLC71A2 SLC7A11 SLC9B1 SLCO1A2 SLCO1C1 SLCO2B1 SLITRK2 SLPI SMARCA5 SMC3 SMIM24 SMN1 SMOC1 SNAI2 SNORC SNRNP35 SNRPB SNRPE SNX22 SNX31 SORT1 SOX10 SOX4 SOX8 SPAG16 SPAG17 SPAG6 SPAG8 SPARC SPATA17 SPATA18 SPATA21 SPATA22 SPATS1 SPCS2 SPNS3 SPOPL SPTLC2 SPTLC3 SPTSSB SPX SRD5A3 SREK1 SRGN SRP9 SRPK2 SRPX SRSF11 SRSF3 SRSF5 SRSF6 SSPN SSR3 SST ST18 ST6GALNAC2 STAMBP STARD3NL STAT3 STAT5A STEAP4 STK32A STK33 STK38 STMN1 STOML3 STS STT3A STX7 STXBP3 STXBP6 SUCLA2 SUCLG2 SULF1 SUMF2 SVEP1 SYAP1 SYN3 SYNE3 SYNJ2 SYPL1 SYT15 TAC1 TAF1L TAF9 TAGLN TARBP1 TARP TARS3 TAS2R14 TAS2R42 TAS2R50 TASOR TAX1BP3 TBC1D2 TBC1D8 TBCCD1 TBX15 TCEA1 TCEAL5 TCEAL7 TCN2 TCP11L2 TCTN1 TCTN3 TDRD9 TEKT1 TEKT3 TENT2 TENT5C TF TFEB TGFA TGFBI THAP9 THBS1 THEMIS2 THNSL2 TIMM21 TIMP1 TIPARP TJAP1 TJP2 TKT TLN1 TM2D1 TM4SF1 TM6SF1 TM7SF2 TMA16 TMBIM1 TMBIM4 TMC6 TMC7 TMCC3 TMED10 TMED4 TMEFF1 TMEM116 TMEM123 TMEM125 TMEM139 TMEM140 TMEM144 TMEM14B TMEM165 TMEM17 TMEM170A TMEM222 TMEM231 TMEM25 TMEM263 TMEM31 TMEM35A TMEM38B TMEM63A TMEM64 TMEM67 TMEM79 TMEM98 TMPRSS12 TMT1A TMTC2 TMTC4 TMX2 TNC TNFAIP3 TNFSF10 TNN TOB1 TOB2 TOE1 TP53INP1 TP53TG5 TP63 TPM1 TPPP3 TPRN TRAF1 TREX1 TRIM4 TRIM59 TRIP12 TRMT10A TRMT13 TRMT5 TRPM6 TRPM8 TRPV6 TRUB1 TSC22D3 TSEN15 TSN TSNAX TSPAN15 TSPAN8 TSR1 TST TTC29 TTC32 TTF2 TTLL7 TTR TTYH2 TULP3 TXNDC9 TXNIP TXNL1 TYMS TYSND1 UBA6 UBA7 UBXN8 UCP2 UEVLD UFL1 UGT8 UNG UPK2 UQCRB UQCRC2 UQCRH USH1C USO1 USP12 USP36 USP54 USP6 USPL1 VAMP1 VAMP3 VAMP8 VANGL2 VCAM1 VCAN VCP VEZF1 VGF VIM VPS26A VRK2 VTI1B VWF VXN WASHC4 WDR1 WDR20 WDR35 WDR49 WEE1 WIPF1 WLS WNT4 WSB1 YEATS4 YES1 YIF1A YWHAZ ZBBX ZBTB5 ZC3H6 ZC3HAV1L ZCCHC18 ZCWPW1 ZDHHC11 ZDHHC9 ZFAND5 ZFHX4 ZFP1 ZFP36 ZFP36L1 ZFP69 ZFYVE16 ZFYVE21 ZMYND10 ZMYND12 ZMYND15 ZNF10 ZNF185 ZNF223 ZNF267 ZNF350 ZNF397 ZNF404 ZNF430 ZNF44 ZNF451 ZNF474 ZNF488 ZNF518A ZNF536 ZNF559 ZNF600 ZNF608 ZNF610 ZNF623 ZNF627 ZNF649 ZNF684 ZNF700 ZNF711 ZNF761 ZNF783 ZNF83 ZNF830 ZSCAN31

Column: pone.0102909.s002.xlsx-Striatum_PD_UP-Symbol
Caption: **Table S2**  DEG lists for microarray. (XLSX)  Click here for additional data file
Genes (997): AASDHPPT ABCB7 ABCC5 ABHD12B ABHD18 ACSS3 ACTL6B ACTN1 ACTN2 ACTR2 ACTR3B ADAM23 ADAMTS3 ADAT1 ADCY5 ADGRB3 ADGRL2 ADGRV1 ADORA2A AHSA1 AKAP5 AKAP8L AKR1B1 AKR1C1 AKR1C2 AKR1C3 AKT3 ALDH3A2 ALDH5A1 ALG8 AMPD2 AMZ2 ANAPC16 ANKRD11 ANKRD12 ANKRD17 ANKRD33B ANKRD37 ANKS1B ANO3 ANXA6 AOAH AP1AR AP1G2 APP APPL1 ARG2 ARGLU1 ARHGAP20 ARHGAP21 ARHGAP26 ARHGAP32 ARHGEF9 ARID2 ARL6IP5 ARMC9 ARNT2 ARPC2 ARPC5L ARPP21 ARSK ASH1L ASNSD1 ASPHD2 ATAD2 ATF7IP ATG16L1 ATL1 ATL2 ATM ATP11C ATP1A3 ATP1B1 ATP23 ATP2B1 ATP5MJ ATP6V1C1 ATP6V1D ATP6V1H ATRNL1 ATRX AZGP1 B3GLCT B3GNT2 BCL11B BCO2 BDP1 BEND6 BHLHE41 BLOC1S6 BLTP2 BMAL1 BMPR2 BOD1 BOD1L1 BOLA3 BSPRY BTBD10 BTBD8 C11orf87 C15orf61 C1QB C1QC C1QTNF4 C2orf80 C3AR1 C5orf24 CA11 CA12 CAB39L CACHD1 CACNA1E CACNA2D3 CACNB2 CACNB4 CADM2 CALB1 CALM1 CALN1 CALY CAMK1 CAMK1D CAMK1G CAMK2B CAMK4 CAMKK2 CAMKV CAMSAP2 CAMTA1 CAP2 CAPZA2 CBX5 CCAR1 CCDC117 CCDC186 CCDC59 CCDC6 CCND2 CCNT1 CDC40 CDC50A CDH7 CDH8 CDHR1 CDIN1 CDK14 CDK17 CDK5 CDK7 CDO1 CDR2 CDS1 CEBPG CELF2 CELF4 CELF5 CENPC CEP126 CEP15 CEP19 CEP290 CEP295 CEP41 CEP76 CEPT1 CERS5 CERT1 CFAP36 CHGB CHI3L1 CHL1 CHN1 CHORDC1 CHPT1 CHRDL1 CHRM4 CHST15 CIART CISD1 CIT CKAP2 CKS2 CLDN12 CLIC2 CLVS1 CNKSR2 CNNM1 CNOT2 CNST COA6 COCH COX7C CPE CPEB4 CPVL CREBL2 CRY1 CSNK2A2 CSRNP3 CUL2 CWC22 CWC27 CXCR4 CYCS CYRIA DACH1 DAGLB DAPK1 DARS1 DBF4 DBT DCAF6 DCLK1 DCLK3 DCPH1 DCUN1D1 DDIT4L DDN DDX21 DDX24 DDX3Y DENND5B DGKB DGKE DGKH DHX9 DIAPH2 DKK3 DLG2 DLX6 DNA2 DNAJA1 DNAJB14 DNAJB4 DNAJB6 DNAJC12 DNAJC3 DNAJC7 DOCK11 DOK6 DPP6 DPY19L2 DRC11 DRD1 DRD2 ECPAS EDNRB EEF1A2 EFCAB7 EHBP1 EIF1AY EIF2A EIF2AK4 EIF3L EIF3M EIF4A2 EIF5 ELAPOR1 ELMOD1 ELOVL4 ENC1 ENTPD3 EPB41 EPB41L1 EPC2 EPCAM EPHA7 EPHB1 EPHB6 EPHX4 EPRS1 ERBB4 ERGIC2 ERLIN1 ESCO1 EXTL2 EYA1 EZR FAHD1 FAM135B FAM13B FAM161A FAM171A1 FAM171B FAR2 FAS FASTKD1 FAT3 FAXC FBXO11 FBXO33 FGF13 FGF14 FKBP1A FKBP3 FLACC1 FLCN FLRT2 FMNL2 FNBP1L FOCAD FOXG1 FOXO1 FOXP1 FRG1 FRMPD4 FRRS1L FUBP1 FUT9 G2E3 GABARAPL1 GABRA2 GABRA4 GABRA5 GABRB1 GABRB2 GABRB3 GABRD GABRG2 GAD1 GAD2 GALNT1 GBP3 GCNA GEM GGTA1 GINM1 GJA1 GKAP1 GLCE GLG1 GLRB GLS GLS2 GNAL GNG12 GNG3 GNPTAB GOLIM4 GPALPP1 GPAM GPD2 GPM6A GPNMB GPR12 GPR155 GPR158 GPR6 GPR88 GPRASP3 GRAMD1C GREM2 GRIA1 GRIA3 GSDMB GSKIP GSR GSTM3 GTF2A1 GTF2E2 GTF3A GUCY1A1 GUCY1B1 H2AZ1 H2BC12 H2BC5 H4C3 HACD4 HAUS3 HECTD1 HEY1 HILPDA HIVEP2 HK2 HLA-DPA1 HLF HNRNPLL HNRNPU HOMER1 HOOK1 HPCA HPGDS HRH3 HS6ST2 HS6ST3 HSD11B2 HSDL1 HSP90AA1 HSP90B1 HSPA1A HSPA1B HSPA1L HSPA4 HSPA4L HSPH1 HTR2C HYCC2 IDS IFT20 IL13RA2 IL17RB INA ING2 INPP4A INPP5A INSM1 INTS7 INTS8 IPCEF1 IRAK1BP1 ITGB1BP1 ITGB8 ITPR1 IVNS1ABP JAK1 JAKMIP1 JAM2 JCAD JHY JMJD6 JPH1 JPH3 JPT1 KAT2A KCNA1 KCNA4 KCNAB1 KCNAB2 KCNB1 KCND2 KCNE4 KCNIP2 KCNJ4 KCNK1 KCNK2 KCNMA1 KCNQ5 KCTD16 KCTD4 KDM3A KDM5D KIAA0753 KIF3C KIT KL KLF5 KLHL13 KLHL2 KLHL21 KLHL24 KLHL29 KPNA2 KPNA3 KPNA6 KRABD5 KRAS KRR1 KSR2 LAMB1 LAMP2 LAMP5 LAMTOR3 LARS1 LDB1 LGI1 LHFPL3 LHX2 LMO3 LMO7 LNX1 LONRF2 LPIN1 LPIN2 LPL LRIF1 LRP12 LRP4 LRRC37B LRRC7 LRRN1 LRRTM1 LRRTM4 LSAMP LUZP1 LYSMD3 LZIC LZTFL1 M6PR MACROD2 MAD1L1 MAFF MAL2 MAP2 MAP2K1 MAP6 MAP7D2 MAPK1 MAPRE3 MAPT MARF1 MARK1 MBNL1 MCTP1 ME3 MED13L MED21 MEIS2 METTL4 METTL9 MGA MGAT4A MICU3 MINDY2 MLLT3 MME MN1 MOB1A MOCS2 MORN2 MPHOSPH8 MPP7 MRAP2 MRPS30 MRPS6 MSL1 MSL2 MT1F MT1G MT1M MT1X MT2A MT4 MTCL3 MTIF2 MTMR9 MYCBP2 MYH10 MYO5A MYO9A MYT1L NAA15 NAA16 NAA25 NAALAD2 NAP1L2 NAPB NAPEPLD NBEA NBN NCDN NCEH1 NCKAP1 NCOA1 NCOR2 NDFIP2 NDRG3 NDST3 NDUFA8 NDUFAF4 NDUFAF7 NDUFS1 NDUFS5 NECAB1 NEDD4L NEFH NEFL NEFM NELL2 NETO1 NETO2 NEXN NFAT5 NFIB NGEF NKIRAS1 NKTR NLGN1 NLGN4Y NME5 NMNAT2 NMT2 NNAT NOL4 NOL7 NPEPPS NPHP1 NPTN NPTX1 NPY NPY1R NQO1 NR1D2 NR2E1 NRGN NRSN1 NRXN3 NSF NSG2 NSMAF NTRK3 NUDT5 NUP35 NXPE3 OCIAD2 OGT OLR1 ONECUT2 OPCML OSBPL6 OSBPL8 OTUD4 P2RX7 P2RY1 P2RY12 P4HA1 PABPC3 PAK5 PALLD PAM PAN2 PANK3 PAPOLA PARM1 PASK PBX3 PCDHB14 PCGF1 PCLO PCMTD1 PCMTD2 PCP4 PCP4L1 PCSK2 PCYOX1 PDCD7 PDE10A PDE1B PDE2A PDE4DIP PDE7B PDP1 PDPK1 PDYN PDZD2 PEG10 PEG3 PELI1 PENK PGM2L1 PHACTR1 PHYHIP PIAS1 PIAS2 PIGX PIK3CB PIK3R1 PKIA PLCB1 PLCL2 PLCXD1 PLEKHA1 PLEKHA2 PLEKHA5 PLK2 PLOD2 PLPPR4 PLXDC2 PMEPA1 PNISR PPARGC1A PPID PPIG PPM1K PPP1CC PPP1R1A PPP1R7 PPP1R9A PPP2R5C PPP3CA PPP3CB PPP3R1 PPP4R2 PRDX6 PREPL PRKAG2 PRKAR2B PRKCB PRKCZ PRKD1 PRMT8 PRPF39 PRPS2 PRRC2C PSD3 PSPH PTMS PTPN4 PTPN5 PTPN7 PTPRM PTPRO RAB3C RAB4A RAB9B RANBP6 RAP1A RAP1GAP RARB RASD2 RASGEF1B RASGRP1 RAVER2 RBBP4 RBBP5 RBFOX1 RBM26 RBM48 RCAN2 REEP1 RELN REM2 REPS2 RERG RESF1 RFX7 RGS1 RGS10 RGS14 RGS4 RGS7 RGS7BP RGS9 RHOBTB2 RHOT1 RIC8B RIF1 RIT2 RNASE6 RNASET2 RNF145 RNF150 RNF175 RNF24 RNF6 ROBO2 RORA RPAP3 RPF2 RPS4Y1 RPS6KA3 RRAGD RRN3 RSF1 RSKR RSL1D1 RSPH1 RTTN RYR2 RYR3 SACS SCAI SCAMP1 SCG2 SCG3 SCG5 SCIN SCN1A SCN2A SCN3B SCN4B SDAD1 SDCBP SECISBP2 SELENOI SERP2 SERTAD4 SESN1 SESN3 SFXN1 SH3GL2 SIMC1 SIPA1L1 SIX3 SLC16A10 SLC24A2 SLC24A3 SLC25A12 SLC25A27 SLC2A13 SLC32A1 SLC35D3 SLC35F3 SLC36A4 SLC38A11 SLC38A2 SLC38A6 SLC39A12 SLC44A1 SLC5A3 SLC9A7 SLCO4A1 SLITRK4 SLITRK5 SLITRK6 SLMAP SLU7 SLX4IP SMC3 SMIM20 SMNDC1 SMPD3 SMURF2 SNAP25 SNAP47 SNN SNRNP48 SNX2 SNX25 SNX32 SORBS2 SORCS1 SOWAHA SOX2 SPATA13 SPATS2 SPP1 SPR SRRM2 SSU72 SSX2IP ST8SIA3 STARD7 STEAP2 STIP1 STK35 STMN2 STPG1 STRBP STRIP2 STT3A SUCLA2 SUGP2 SUGT1 SULT4A1 SUPT16H SYN3 SYNDIG1L SYNPR SYT1 SYT4 TAC1 TACC1 TAF1D TAF3 TANC2 TARDBP TBC1D31 TBL1X TBL1XR1 TDRD6 TDRD9 TEFM TENT4B TESC TESPA1 TFDP2 TGFBR3 THAP2 THOC2 THRB THY1 TIAM2 TIMM21 TIPRL TLE4 TMEM106B TMEM130 TMEM131L TMEM132B TMEM158 TMEM200B TMEM243 TMEM272 TMEM35A TMEM45A TMEM47 TMEM91 TMT1A TMTC3 TNRC6B TOGARAM1 TOMM34 TOMM5 TOMM70 TOP1 TPBG TPD52L1 TRANK1 TRAPPC6B TRIM2 TRIM52 TRPM7 TSEN2 TSLIG1 TSLIG2 TSPAN13 TSPAN7 TSPYL1 TSPYL4 TTC12 TTC17 TTC3 TTLL7 TUBGCP4 TUSC3 UBE2W UBE3D UBXN2A UBXN7 UGP2 ULK1 UPF2 UQCRB USO1 USP10 USP28 USP9Y VAT1L VCPKMT VGLL3 VHL VPS13C VPS35 WASF1 WDR17 WDR36 WDR47 WDSUB1 WIPF3 WSCD2 WWP1 XKR6 XPO1 YARS1 YJEFN3 YPEL1 YPEL2 YPEL4 YWHAB YWHAH ZBTB38 ZBTB44 ZC3H11A ZDBF2 ZFAND5 ZFP14 ZFP69B ZFR ZHX1 ZMAT4 ZMYND8 ZNF106 ZNF117 ZNF124 ZNF138 ZNF189 ZNF195 ZNF248 ZNF273 ZNF277 ZNF281 ZNF32 ZNF329 ZNF37A ZNF383 ZNF385B ZNF420 ZNF462 ZNF471 ZNF483 ZNF493 ZNF518B ZNF559 ZNF562 ZNF565 ZNF566 ZNF567 ZNF573 ZNF605 ZNF611 ZNF638 ZNF713 ZNF770 ZNF785 ZNF827 ZNF83 ZNF91

Column: pone.0102909.s002.xlsx-Striatum_PD_DOWN-Symbol
Caption: **Table S2**  DEG lists for microarray. (XLSX)  Click here for additional data file
Genes (617): ABCD3 ACP2 ACSL5 ACSM5 ACTA2 ADAMTS18 ADGRA1 ADGRA2 ADGRF5 ADGRG1 ADIRF ADORA1 ADSS1 AGA AGPAT4 AGTPBP1 AIF1L AKAP7 ALAD ALG5 AMDHD2 AMOTL2 ANKRD9 ANO8 ANP32B ANXA2 APCDD1 APLNR APOC1 AQP1 ARC ARHGAP19 ARHGAP23 ARHGAP36 ARRDC2 ARRDC4 ARSD ASL ASMTL ASPA ASS1 ASXL3 ATP10B ATP6V0E2 B3GAT1 B3GNT7 B3GNT9 BACE1 BAMBI BARD1 BCAS1 BRINP2 BST1 BTBD3 BTG2 C1QL1 C1orf122 C1orf198 C3orf80 C5orf46 CA1 CA10 CA14 CA4 CARNS1 CASKIN2 CASTOR1 CATSPERZ CAVIN1 CBFB CBLN2 CCDC159 CCDC191 CCDC27 CCK CCKBR CCM2L CCN2 CCNE2 CD163 CD177 CD38 CD3E CD93 CDC42BPB CDC42EP1 CDH13 CDH5 CDK18 CDR2L CENPB CERCAM CES2 CFAP95 CFL2 CH25H CHADL CHD5 CHI3L2 CHMP6 CIB2 CIRBP CLDN11 CLEC3B CLIC4 CLTCL1 CMTM5 CNP CNTNAP4 COL18A1 COL21A1 COL9A2 COL9A3 COLEC12 COLGALT2 COPZ2 COQ4 CORO1B COTL1 CPAMD8 CPB1 CPNE2 CPS1 CREB5 CREG2 CRHBP CRISPLD1 CRLF1 CRTAM CRYL1 CSRP2 CTHRC1 CTNNA3 CTNNBIP1 CTSO CTSZ CXCL2 CXXC5 CYB5R2 CYB5R3 CYS1 DAAM2 DBNL DDR1 DENND2A DENND2D DEPTOR DNAH17 DNM2 DOLK DTX4 ECM2 EDN1 EFS EIF4E ELAVL4 ELOVL1 ELOVL2 EML3 EMX1 ENG ENHO ENOSF1 ENPP6 ENPP7 ENTPD5 EOMES EPHX2 ERBB3 ERMN ETNK2 F13A1 FA2H FABP7 FADS1 FADS2 FAH FAM107B FAM124A FAM13C FAM162B FAM167A FAM177A1 FAM241A FDPS FGF1 FGFBP3 FGFR3 FGGY FHL2 FIBP FJX1 FNBP1 FOLH1 FOS FOXQ1 FRZB FUCA1 FXYD6 FZD6 G6PC3 GAB2 GABBR2 GAL3ST1 GALNT15 GALNT6 GALNT9 GARNL3 GCOM1 GDA GGACT GGT5 GIPC1 GJB1 GLDN GLIPR2 GNG13 GPD1 GPIHBP1 GPR17 GPR62 GRIK4 GSTM5 GSTZ1 GXYLT2 GYS1 H3-3B HAND2 HAPLN2 HBB HBD HEG1 HERC6 HHATL HOGA1 HOPX HOXB1 HOXD1 HPCAL1 HPR HS3ST2 HYAL2 ICOSLG ID1 IDH2 IFI27 IFI44 IFI44L IGDCC4 IGFBP2 IGFBP3 IGFBP4 IGSF8 IL32 IL4R IRX2 IRX3 ISG15 ITGA7 IZUMO4 KANK4 KCNE5 KCNG1 KCNH8 KCNJ6 KCNK10 KCNK12 KCNS1 KDR KIAA0040 KIF13B KLF10 KLHL4 KLK6 LBH LCN12 LCN2 LFNG LGALS1 LGALS3BP LGR5 LGR6 LHPP LHX8 LIMS2 LIPE LITAF LKAAEAR1 LMCD1 LMNA LMOD1 LOXL1 LPAR1 LRP2 LTF LURAP1L MAG MAK16 MAL MAMSTR MAN1C1 MAP1LC3A MAP7 MARCKSL1 MBP MCAM MCC MCM7 MCUB MED29 MEPE METRN MGP MIDN MOBP MOG MVB12A MYC MYH11 MYH7B MYL5 MYL9 MYO15B MYO1B MYO1D MYO5C MYOM1 MYRF MYRIP NACAD NAMPT NCALD NEK3 NET1 NEUROD1 NEUROD2 NEUROD6 NFIX NGFR NINJ2 NIPA1 NIPAL4 NKAIN2 NKAIN4 NKX2-2 NMB NOC3L NOL3 NOSTRIN NOTCH4 NPTXR NRBP2 NRN1 NTNG2 NTSR2 NUAK1 NUDT16 NUP54 NWD2 OLIG1 OPALIN OTX1 OXTR PAAF1 PACC1 PADI2 PAMR1 PAQR4 PAQR6 PBLD PCBD2 PCBP4 PCDH19 PCYOX1L PDE1A PDE8A PDGFA PDIA2 PDLIM1 PGAP3 PHLDB1 PIRT PKP4 PLAAT3 PLAT PLBD2 PLD5 PLEKHG1 PLEKHH1 PLIN1 PLLP PLXNB3 PLXND1 PMP22 PNKP PNOC PPDPF PPEF1 PPIF PPL PPP1R14A PPP1R15A PPP2R3A PRAMEF11 PRIMA1 PRKCQ PRLHR PRMT6 PRODH PRR18 PRR5L PRRG1 PTGER2 PTH1R PTK2 PTP4A1 PTP4A2 PVALB PWWP3B PYCR2 PYROXD1 RAB34 RAB3IL1 RAI14 RAMP2 RAMP3 RASA3 RASAL1 RASGRP3 RASL12 RASSF2 RASSF4 RBM3 RBM4 RBMX RBMXL1 RBP1 RBP7 RBPMS2 RERGL RETREG1 RFTN1 RGMA RGS5 RHBDL2 RHOU RIPK3 RNASE1 ROBO4 RPH3A RTKN RTN4R RTP4 S100A1 S100A12 S100A13 S100A16 S100A8 S100B S1PR3 SAP18 SATB2 SCD SDSL SELE SELENOS SEMA3B SEMA3C SEMA3G SEMA4C SEMA4D SERINC5 SERPINA3 SERPINF1 SESTD1 SETD9 SGK2 SH3GL3 SH3PXD2A SH3TC2 SHISA4 SHISA6 SHTN1 SLAIN1 SLC10A4 SLC13A3 SLC17A7 SLC20A1 SLC20A2 SLC22A4 SLC24A4 SLC25A13 SLC27A1 SLC29A4 SLC35B2 SLC38A5 SLC44A2 SLC45A3 SLC48A1 SLC5A11 SLC5A4 SLC6A11 SLC6A8 SLCO1A2 SLITRK1 SLX9 SMOC2 SMPD1 SNCG SNORC SNX22 SNX24 SNX30 SNX6 SORBS3 SOX10 SOX7 SOX8 SPATA20 SPCS1 SPRY4 SRBD1 SRCIN1 SRPX ST18 ST6GALNAC1 STMN4 SUSD5 SUSD6 SYNE3 SYNJ2 SYPL1 SYTL2 TAFA1 TAGLN TCERG1L TCIM TESK2 TF TGFB3 TGFBR2 TGM2 THNSL2 TIMP4 TM7SF2 TMBIM1 TMCC3 TMEFF2 TMEM108 TMEM125 TMEM151A TMEM200A TMEM204 TMEM61 TMEM63A TMEM64 TMEM98 TMTC2 TMTC4 TNC TNFAIP6 TNFRSF21 TNS1 TNS2 TOX3 TP53INP2 TPPP3 TRAK2 TRAM1L1 TRAPPC2L TRIB2 TRIM41 TRIM48 TSC22D4 TSPAN15 TSPAN8 TSR2 TST TTYH1 TTYH2 TUBB4A TUBB6 TXNIP TYMS UBE2Q2 UCP2 USH1C USP13 VAMP3 VASH1 VCAM1 VEGFC VIP VPS4B VRK2 VSNL1 VWF WDR86 WFDC1 WIPF1 XPC YIF1A ZBED3 ZBTB8A ZCCHC24 ZDHHC9 ZEB2 ZFP36L2 ZFPM2 ZFYVE16 ZIC1 ZIC2 ZNF185 ZNF488 ZNF536 ZNF596 ZNF747

Column: pone.0102909.s002.xlsx-S_Nigra_PD_UP-Symbol
Caption: **Table S2**  DEG lists for microarray. (XLSX)  Click here for additional data file
Genes (1121): AAAS AARS1 AASDH ABCA2 ABCC10 ABCC5 ABHD16A ABHD6 ABL1 ABTB1 ACADVL ACAP3 ACBD5 ACSL1 ADA ADAMTS1 ADAP1 ADARB2 ADAT1 ADCY8 ADIPOR2 ADM ADORA2A ADPRS AEBP1 AGAP1 AHSA1 AIP AKAP8L AKR1C1 AKR1C3 ANAPC16 ANAPC4 ANG ANGPT2 ANKRD10 ANKRD11 ANKRD37 ANKRD40 ANKZF1 AOPEP AP1G2 APBA2 APBA3 APLP1 APOD ARAF ARAP1 ARGLU1 ARHGAP17 ARHGAP21 ARHGAP45 ARHGAP9 ARHGEF10 ARHGEF18 ARL2 ARRDC2 ASH1L ASPNAT ATG16L2 ATG4C ATM ATP13A1 ATRX AUP1 AXIN1 AZGP1 B3GAT1 BACE2 BAG3 BANF1 BANP BCAT2 BCL6 BCO2 BDH2 BEST1 BIN1 BLTP2 BMP7 BOK BOLA1 BRD2 BRD7 BRI3 BRICD5 BST2 BTNL9 C10orf90 C1QA C1QB C1QC C1orf115 C2CD2 C3 CA11 CA2 CAD CALCOCO1 CAMTA2 CAPN15 CAPN2 CAPN3 CARHSP1 CARS2 CASC3 CAT CBR1 CBS CBX7 CCDC117 CCDC124 CCDC167 CCDC7 CCNA2 CCNB1IP1 CCNG2 CCNL2 CCP110 CCT3 CD22 CD37 CD9 CDC14B CDC25B CDC34 CDC42BPA CDH19 CDK10 CDK18 CDK2AP2 CDK5RAP3 CDKN1C CDKN2C CDR2L CEBPA CEBPB CEBPD CELSR2 CEMIP2 CENPB CENPT CENPV CEP295 CEPT1 CERS1 CERS2 CERS4 CES4A CFD CFH CHD4 CHD7 CHDH CHI3L1 CHKA CHN2 CHORDC1 CHST10 CHST6 CHTF8 CIZ1 CKLF CKMT2 CLIC2 CLIP2 CLK1 CLK2 CLK3 CLK4 CLMN CLN3 CNDP1 CNKSR3 CNOT11 CNPPD1 CNTN2 CNTN3 COASY COBL COL16A1 COL18A1 COL5A3 COL9A1 COLEC11 COLGALT1 COLGALT2 COMT CORO2B COX19 CP CPAMD8 CPNE1 CPNE2 CPQ CRAMP1 CRELD1 CRTAC1 CRTAM CRTC3 CRY1 CRYAB CRYGS CSPG4 CST3 CTDSPL CTSA CTSD CXCL16 CXCR4 CXXC1 CYB561A3 CYP27A1 CYP2J2 CYTH2 DCLRE1C DCXR DDB2 DDIT4 DDIT4L DDRGK1 DDX11 DDX17 DDX21 DDX23 DDX39A DDX3Y DENND4B DEPP1 DFFB DGAT1 DGKD DHCR24 DIPK1A DMBT1 DMPK DNA2 DNAJA1 DNAJB1 DNAJB2 DNAJB6 DNM2 DNMT1 DOHH DONSON DPAGT1 DPF2 DUSP1 DVL1 DVL2 DYNLT1 EBLN2 ECHDC3 ECSIT EDIL3 EEF1D EEIG1 EFHD1 EHMT1 EI24 EIF1AY EIF5A ELF2 ELOF1 EMP3 EMSY ENPP6 ENTR1 EPC2 EPHX1 EPN2 ERGIC2 ESCO1 EVI2A FA2H FAHD2A FAM107A FAM167B FAM171A1 FAM222A FAM234A FAM50A FAM53B FAP FAT2 FBXL4 FBXL6 FBXL7 FBXO32 FBXW4 FCGBP FCHO1 FCSK FKBP4 FKBP5 FLCN FLNA FLT1 FMNL2 FMO5 FOXC1 FOXN3 FOXO1 FOXO4 FRAT1 FRYL FSTL3 FTL FZD7 FZD9 GAB1 GABRD GADD45G GALNT18 GAREM2 GARRE1 GAS2 GAS2L1 GBP2 GCHFR GCNA GEM GGA3 GKAP1 GLTP GNG11 GNG7 GPAM GPIHBP1 GPNMB GPR108 GPR146 GPR17 GPR62 GPRC5B GPS2 GREM1 GSDMB GTF2A1 GTF3A GTF3C5 GTPBP6 GUSB H1-0 H1-10 H1-2 H2AX H2BC12 H2BC21 H2BC5 H4C3 H4C5 H4C8 HACD4 HAPLN2 HAUS4 HBP1 HDAC1 HDAC7 HEBP1 HECA HERC5 HEXD HHATL HIGD1B HILPDA HK2 HMG20B HMOX1 HNRNPA2B1 HNRNPH3 HNRNPU HOMER3 HOOK2 HPN HPS5 HSD11B1 HSD17B1 HSPA1A HSPA1B HSPA1L HSPA2 HSPA6 HSPB2 HSPH1 HTATIP2 HTRA1 HVCN1 ICAM2 IFFO2 IFIH1 IFIT1 IFITM1 IFITM2 IFRD1 IFT172 IFT20 IGFBP5 IGSF21 IL10RA IL17RB ILKAP INPP1 INPPL1 INSR INTS11 INTS8 IP6K3 IPO13 IQGAP1 IRF3 IRF7 ITGB5 ITPKB IVNS1ABP JADE2 JADE3 JAK1 JAKMIP3 JMJD6 JTB JUP KANK1 KAT2A KAT6A KCNE4 KCNJ10 KCNJ2 KCNK1 KCNK12 KCNMB4 KCTD11 KCTD17 KDM4C KDM5D KEAP1 KHDC4 KIAA0930 KIF13B KIF1A KIF1C KIFC3 KIT KIZ KLF13 KLF15 KLF2 KLHL2 KLHL21 KLHL24 KLK6 KLKB1 KNOP1 KPTN KRCC1 LAMA5 LAMB2 LAMP1 LAMP2 LAMTOR4 LAT2 LAYN LCOR LDB1 LDLRAP1 LEAP2 LEMD2 LENG8 LGALS3 LGALS3BP LGI3 LHPP LIME1 LIPA LPCAT1 LPIN1 LRP10 LRP2 LRP4 LRP5 LRRC1 LRRC8D LRRN1 LSM10 LSM2 LSMEM1 LSS LTBP3 LUC7L3 LY96 LYG1 LYPLA2 LZIC LZTS2 M6PR MAD2L2 MAF1 MAFF MAFG MAG MAN2A1 MAP2K2 MAP3K11 MAP3K3 MAP4 MAP4K2 MAP4K4 MAP4K5 MAP6D1 MAPT MARK2 MAT2A MBD3 MBOAT1 MCM7 MCRIP2 MECOM MEGF10 METRNL METTL16 METTL17 METTL23 METTL25B MGAT5B MGLL MIB2 MICAL1 MICAL3 MICALL2 MICB MID1IP1 MIEN1 MIF MIGA2 MINDY1 MITD1 MKNK2 MLIP MLKL MLLT6 MOB2 MOB3B MORC2 MORC3 MOSPD2 MPST MRAS MRPL18 MRPL34 MRPL48 MRPS5 MRPS6 MS4A14 MSL1 MSL2 MT1F MT1G MT1M MT1X MT2A MT3 MT4 MTCL3 MTG1 MTMR10 MTRR MTSS2 MTURN MUS81 MVB12B MXD4 MYO1D MYO1E MYO9A MYO9B MYOT NAA25 NAA60 NACC2 NADSYN1 NAPEPLD NASP NCAM1 NCAPD2 NCKAP5L NCOA6 NDRG1 NECAP2 NEO1 NEUROD1 NFAT5 NFATC3 NFIB NFIC NFKBIA NGFR NKX2-2 NLGN4Y NME3 NMRK1 NOL8 NOP2 NOSIP NPC1 NPC2 NPTX2 NPTXR NQO1 NR1D2 NR1H2 NR2E1 NR2F1 NR3C2 NRIP2 NUDC NUDT5 NUDT9 NUMA1 NUP85 NUPR1 NXF1 ODAD3 OGT OMA1 OR7A5 ORAI1 OSGIN1 OTUD1 P2RX7 P4HA1 P4HA2 PACS2 PALD1 PALLD PAN2 PAPOLA PAQR4 PAQR8 PARVG PAX6 PAXX PC PCBD1 PCDH20 PCDH9 PCED1A PCGF1 PCID2 PDE1C PDE4DIP PDGFRB PDIA2 PDIA4 PDK4 PDLIM1 PEDS1 PELI1 PEX5 PEX5L PEX6 PGS1 PHACTR1 PHC2 PHF10 PHF20 PHF21A PHGDH PHLPP1 PICK1 PIDD1 PIEZO1 PIEZO2 PIK3R2 PILRB PIM3 PIP4K2A PIP5K1C PIR PISD PKP4 PLA1A PLA2G4C PLAAT3 PLAC8 PLCL1 PLCXD1 PLD1 PLEKHB1 PLEKHH2 PLEKHM2 PLOD1 PLOD3 PLPP2 PLXDC2 PLXNB1 PLXNB2 PLXNB3 PLXND1 PNISR PNMT PNPLA6 PNPT1 PODXL POGK POGLUT1 POGZ POLR2F POLR2H POPDC3 PPFIA4 PPFIBP2 PPID PPM1K PPM1M PPP1R16A PPP1R3E PPP2R3B PPP2R5A PPP4R2 PRADC1 PRELID3A PREX1 PRIM1 PRIMA1 PRKX PRPF31 PRPS2 PRUNE2 PSMB8 PSPH PSRC1 PTAR1 PTBP1 PTDSS2 PTGES3 PTMS PTOV1 PTPN3 PTPN4 PTPRK PVALB PWP2 PYGO2 PYROXD2 QDPR QTRT1 RAB11FIP4 RAB24 RAB9A RACGAP1 RAF1 RALBP1 RALGDS RALY RAMP1 RAP1A RAPGEF3 RAPGEF5 RASD1 RASGRP3 RASSF1 RASSF2 RASSF8 RBCK1 RBM10 RBM14 RBM17 RBM26 RBM4B RBM6 RCC2 RCE1 RELA RELN RESF1 REXO4 RFLNB RFNG RFTN2 RGCC RGL2 RGS1 RGS7BP RHBDF2 RHOBTB1 RILPL1 RMC1 RNASEH2C RNASET2 RNF130 RNF135 RNF144A RNF145 RNF166 RNF220 RNF24 ROM1 RORA RPL28 RPL36 RPLP2 RPS19BP1 RPS4Y1 RPS6 RRAGD RSAD1 RSKR RTF2 RTKN RTN4RL1 RTTN RUFY1 S100A4 S100A6 S100A8 SAC3D1 SAFB2 SALL1 SAMD1 SAP25 SAP30L SART1 SASS6 SAT2 SATB2 SBF1 SCAMP2 SCARB1 SCCPDH SCN1B SCRIB SDAD1 SEC14L5 SEC24C SEC31B SELENON SELENOO SELENOP SEMA6A SERPINA3 SERPINA5 SERPINB6 SERPINH1 SERTAD4 SESN1 SETD1A SETD2 SF3B2 SGK1 SGSM3 SH2B1 SH3BP4 SHANK3 SHC4 SHOX2 SHROOM1 SIAH2 SIPA1 SIRAL2 SIRPA SIRT2 SIRT7 SIVA1 SLC24A2 SLC25A29 SLC25A39 SLC25A48 SLC26A9 SLC27A1 SLC29A3 SLC31A2 SLC35F3 SLC38A2 SLC39A11 SLC44A1 SLC45A3 SLC46A3 SLC4A2 SLC5A11 SLC5A3 SLC5A6 SLC6A12 SLC6A8 SLCO3A1 SLCO4A1 SLF2 SLITRK2 SLX4IP SMARCD2 SMC3 SMG5 SMG9 SMTN SNRNP48 SNRNP70 SNRPA SNTA1 SNX33 SNX9 SORT1 SOWAHA SOX10 SOX12 SOX8 SPACA6 SPECC1L SPEN SPNS2 SPOCK1 SPOUT1 SPP1 SPR SPRY2 SPTLC2 SQSTM1 SRARP SRGAP2 SRRM2 SRRT SRSF7 SS18L2 SSRP1 ST18 ST6GALNAC3 STAB1 STARD10 STARD3 STARD7 STC2 STIP1 STK35 STK38 STMN4 STX10 STX4 STXBP6 STYXL1 SUN2 SUPT20H SVIP SYN3 SYNDIG1 SYNGR2 SYNJ2 SYNM SYTL4 TAF1D TAFA4 TAFA5 TANC1 TARDBP TASOR TBC1D17 TBC1D2B TBL1XR1 TCF12 TCF7L2 TCIRG1 TDRD6 TECPR2 TENT4A TENT4B TESK2 TEX264 TF TGFB3 THAP2 THBS2 THEMIS2 THOC2 THRB TIAM1 TIE1 TIMP1 TJAP1 TLE2 TLK2 TLN1 TLR5 TM4SF1 TMC6 TMCC1 TMCC2 TMEM119 TMEM140 TMEM165 TMEM184B TMEM205 TMEM219 TMEM243 TMEM63A TMEM94 TMEM98 TMPRSS5 TMT1A TNFRSF10D TNFRSF1A TNIP2 TNKS2 TNS1 TOP1 TPD52L2 TPPP TPRA1 TPRN TPST2 TRAF2 TRAF6 TRIM2 TRIM28 TRIM41 TRIM47 TRIM56 TRIM68 TRIP10 TRIP4 TRIR TRMT1 TRMT13 TRO TSHZ1 TSPAN14 TSPAN5 TSPAN8 TSPO TTC17 TTC31 TTLL7 TUBGCP6 TUT4 TXLNA TYK2 TYRO3 UAP1L1 UBALD2 UBTF UBXN2A UCKL1 UCN UGT8 UNC5B UNG UQCC3 USP21 USP3 USP31 USP54 USP9Y UTY UXT VAMP8 VARS2 VASH1 VEGFB VKORC1 VPS13C VSIG4 WASF2 WDR13 WDR6 WDSUB1 WHRN WRAP73 WSCD1 WWC3 XPO1 YPEL3 YPEL4 ZBED8 ZBTB1 ZBTB16 ZBTB34 ZBTB40 ZBTB48 ZC3H11A ZC3H12C ZCCHC14 ZCCHC8 ZDHHC14 ZDHHC22 ZFC3H1 ZFP14 ZFR ZFTRAF1 ZFY ZFYVE19 ZHX2 ZIC1 ZIC2 ZIC3 ZMYND8 ZNF202 ZNF248 ZNF281 ZNF302 ZNF32 ZNF324 ZNF358 ZNF37A ZNF395 ZNF404 ZNF410 ZNF415 ZNF420 ZNF471 ZNF488 ZNF500 ZNF514 ZNF521 ZNF558 ZNF573 ZNF605 ZNF638 ZNF69 ZNF692 ZNF768 ZNF783 ZNF83 ZSCAN31 ZSWIM8 ZXDC
